Gene lists read by software from the paper's tables and supplementary files (Rummagene). Names were converted to human gene symbols, whatever the organism studied; row order is not kept.

Genes (2186): ABCB1, ABCB4, ABCC1, ABCC3, ABCG2, ABHD12, ABI1, ABL1, ABL2, ACAN, ACHE, ACIN1, ACTA1, ACTA2, ACTB, ACTC1, ACTG1, ACTG2, ACTN1, ACTN2, ACTN3, ACTN4, ACVR1, ACVR2B, ACVRL1, ADAM17, ADAM33, ADCY1, ADCY10, ADCY2, ADCY3, ADCY4, ADCY5, ADCY6, ADCY7, ADCY8, ADCY9, ADD1, ADD3, ADORA1, ADORA2A, ADORA3, ADRA1A, ADRA1B, ADRA1D, ADRA2B, ADRA2C, ADRB1, ADRB2, ADRB3, AFDN, AGO1, AGO2, AHR, AHRR, AIFM1, AIP, AKAP1, AKAP10, AKAP11, AKAP12, AKAP13, AKAP3, AKAP4, AKAP5, AKAP6, AKAP7, AKAP8, AKAP9, AKT1, AKT1S1, AKT2, AKT3, ALK, ANAPC1, ANAPC10, ANAPC11, ANAPC13, ANAPC2, ANAPC4, ANAPC5, ANAPC7, ANGPT1, ANGPT2, ANGPT4, ANGPTL1, ANGPTL6, APAF1, APC, APH1A, APH1B, AR, ARAF, AREG, ARF1, ARF3, ARF4, ARF5, ARF6, ARFGAP1, ARFGAP3, ARFIP1, ARFIP2, ARHGDIB, ARHGEF1, ARHGEF10, ARHGEF11, ARHGEF12, ARHGEF15, ARHGEF16, ARHGEF2, ARHGEF3, ARHGEF4, ARHGEF5, ARHGEF6, ARHGEF7, ARHGEF9, ARID1A, ARNT, ARR3, ARRB1, ARRB2, ATF1, ATF2, ATF3, ATF4, ATF5, ATF6, ATF7, ATG101, ATG13, ATIC, ATM, ATP2C1, ATP6V1B2, ATR, ATXN1, ATXN10, ATXN2, ATXN3, ATXN7, AURKA, AXIN1, AXIN2, AXL, BAD, BAK1, BAX, BBC3, BCAP31, BCAR1, BCL10, BCL2, BCL2L1, BCL2L11, BCL9, BCR, BDNF, BGLAP, BHLHE40, BHLHE41, BID, BIRC2, BIRC3, BLK, BMAL1, BMF, BMP1, BMP15, BMP2, BMP3, BMP4, BMP5, BMP6, BMP7, BMP8A, BMP8B, BMPR1A, BMPR1B, BMPR2, BRAF, BRCA1, BRF1, BTC, BTK, BTRC, CACNA1A, CACNA1B, CACNA1C, CACNA1D, CACNA1E, CACNA1F, CACNA1G, CACNA1H, CACNA1I, CACNA1S, CACNA2D1, CACNA2D2, CACNA2D3, CACNA2D4, CACNB1, CACNB2, CACNB3, CACNG1, CACNG2, CACNG3, CACNG4, CACNG5, CACNG6, CACNG7, CACNG8, CALM1, CALM2, CALM3, CAMK1, CAMK1G, CAMK2A, CAMK2B, CAMK2D, CAMK2G, CAMK2N2, CAMK4, CAMKK1, CAMKK2, CAPN1, CAPN11, CAPN2, CAPN3, CAPN5, CAPN6, CAPN7, CAPN9, CAPNS1, CARD10, CASP1, CASP10, CASP12, CASP2, CASP3, CASP4, CASP5, CASP6, CASP7, CASP8, CASP9, CAV1, CAV2, CBL, CBY1, CCL1, CCL11, CCL13, CCL14, CCL15, CCL16, CCL17, CCL18, CCL19, CCL2, CCL20, CCL21, CCL22, CCL23, CCL24, CCL25, CCL27, CCL28, CCL3, CCL3L1, CCL4, CCL4L1, CCL4L2, CCL5, CCL7, CCL8, CCN1, CCN2, CCNA1, CCNA2, CCNB1, CCNB2, CCNC, CCND1, CCND2, CCND3, CCNE1, CCNF, CCNG1, CCNT1, CCNT2, CCR1, CCR10, CCR3, CCR4, CCR5, CCR6, CCR7, CCR8, CCR9, CCRL2, CD14, CD2, CD247, CD27, CD28, CD3D, CD3E, CD3G, CD4, CD40, CD40LG, CD70, CD79A, CD79B, CD80, CD86, CDC16, CDC23, CDC25A, CDC27, CDC37, CDC42, CDH1, CDH10, CDH11, CDH12, CDH13, CDH15, CDH16, CDH17, CDH18, CDH19, CDH2, CDH20, CDH22, CDH23, CDH24, CDH26, CDH3, CDH4, CDH6, CDH7, CDH8, CDH9, CDK10, CDK16, CDK19, CDK2, CDK3, CDK4, CDK5, CDK6, CDK7, CDK8, CDK9, CDKN1A, CDKN1B, CDKN2A, CDKN2C, CEBPA, CEBPB, CEBPD, CENPC, CER1, CES1, CFL1, CFL2, CFLAR, CHEK1, CHEK2, CHRNA1, CHRNA10, CHRNA2, CHRNA3, CHRNA4, CHRNA5, CHRNA6, CHRNA7, CHRNA9, CHRNB1, CHRNB2, CHRNB3, CHRNB4, CHRNE, CHRNG, CHUK, CISH, CLCA1, CLCA2, CLCA4, CLCN1, CLCN2, CLCN3, CLCN4, CLCN5, CLCN6, CLCN7, CLCNKA, CLCNKB, CLEC11A, CLEC14A, CLEC7A, CLIC1, CLIC2, CLIC5, CLIC6, CLIP1, CLNS1A, CLOCK, CLU, CNGA1, CNGA2, CNGA3, CNGA4, CNGB1, CNGB3, CNKSR1, COL10A1, COL11A1, COL11A2, COL12A1, COL13A1, COL14A1, COL15A1, COL16A1, COL17A1, COL18A1, COL19A1, COL1A1, COL1A2, COL20A1, COL21A1, COL22A1, COL23A1, COL24A1, COL25A1, COL27A1, COL2A1, COL3A1, COL4A1, COL4A2, COL4A3, COL4A4, COL4A5, COL4A6, COL5A2, COL5A3, COL6A1, COL6A2, COL6A3, COL7A1, COL8A1, COL8A2, COL9A1, COL9A2, COL9A3, COPS5, CRADD, CRBN, CREB1, CREB3L4, CREBBP, CREM, CRHR1, CRHR2, CRIPTO, CRK, CRKL, CRP, CRY1, CRY2, CSF1, CSF1R, CSF2, CSF2RA, CSF2RB, CSF3, CSF3R, CSK, CSNK1A1, CSNK1D, CSNK1E, CSNK1G1, CSNK1G2, CSNK1G3, CSNK2A1, CSNK2A2, CSNK2B, CTBP1, CTBP2, CTNNA1, CTNNB1, CTRC, CTSG, CUL2, CX3CL1, CX3CR1, CXCL1, CXCL10, CXCL11, CXCL12, CXCL13, CXCL14, CXCL16, CXCL2, CXCL3, CXCL5, CXCL6, CXCL8, CXCL9, CXCR1, CXCR2, CXCR3, CXCR4, CXCR5, CXCR6, CYCS, CYP17A1, CYP19A1, CYP2C19, CYP2C9, CYP2D6, CYP2J2, CYP3A4, CYP3A5, DAAM1, DAAM2, DAGLA, DAP, DAPK3, DAXX, DBT, DCC, DCHS1, DCX, DDIT3, DDIT4, DDR1, DDR2, DDX17, DFFA, DFFB, DGKZ, DHFR, DHH, DHODH, DIABLO, DIRAS3, DKK1, DKK2, DKK4, DLG1, DLG4, DNMT1, DOCK1, DOK1, DOK2, DOK3, DOK4, DOK5, DOK6, DRC4, DSCAM, DUSP1, DUSP10, DUSP14, DUSP16, DUSP3, DUSP4, DUSP6, DUSP7, DUSP8, DUSP9, DVL1, DVL2, DVL3, DYNLL1, DYNLL2, ECM1, ECM2, EFEMP1, EFEMP2, EGF, EGFR, EGLN1, EGLN2, EGR1, EIF2A, EIF2AK1, EIF2AK2, EIF2AK3, EIF2B1, EIF2B2, EIF2B3, EIF2B4, EIF2B5, EIF2S1, EIF2S2, EIF2S3, EIF4A1, EIF4A2, EIF4B, EIF4E, EIF4EBP1, EIF4EBP2, EIF4EBP3, ELANE, ELF1, ELK1, ELK3, ELK4, ELN, ELOB, ELP2, EML4, ENDOG, EP300, EPHA1, EPHA2, EPHA3, EPHA4, EPHA5, EPHA6, EPHA7, EPHA8, EPHB1, EPHB2, EPHB3, EPHB4, EPHB6, EPHX2, EPO, EPOR, EPS8, EPYC, ERBB2, ERBB3, ERBB4, EREG, ESR2, ETS1, ETS2, EXO1, F2, F2RL3, FADD, FAS, FASLG, FASN, FBLIM1, FBN1, FBN2, FBN3, FBXW7, FCER2, FCGR1A, FCGR3A, FEN1, FERMT2, FGF1, FGF10, FGF11, FGF12, FGF13, FGF14, FGF16, FGF17, FGF18, FGF19, FGF2, FGF20, FGF21, FGF22, FGF23, FGF3, FGF4, FGF5, FGF6, FGF7, FGF8, FGF9, FGFR1, FGFR2, FGFR3, FGFR4, FGR, FKBP1A, FKBP4, FLNA, FLNB, FLNC, FLT1, FLT3, FLT3LG, FLT4, FN1, FOS, FOSB, FOSL1, FOSL2, FOXH1, FOXO1, FOXO3, FPGS, FPR2, FRAS1, FRAT1, FRAT2, FREM1, FREM2, FRK, FRZB, FYB1, FYN, FYRD1, FZD1, FZD10, FZD2, FZD3, FZD4, FZD5, FZD6, FZD7, FZD8, FZD9, GAB1, GAB2, GABRA1, GABRA2, GABRA3, GABRA5, GABRA6, GABRB1, GABRB2, GABRB3, GABRD, GABRE, GABRG1, GABRG2, GABRG3, GABRQ, GART, GAS1, GAS2, GAS6, GATA1, GATA2, GCFC2, GCGR, GDF1, GDF10, GDF15, GDF2, GDF5, GDF6, GDF9, GDNF, GFER, GFRA1, GFRA2, GFRA3, GFRA4, GH1, GH2, GHR, GHRH, GLI1, GLRA1, GLRA2, GLRA3, GMFG, GNA11, GNA12, GNA13, GNA14, GNA15, GNAI1, GNAI2, GNAI3, GNAL, GNAO1, GNAQ, GNAS, GNAT1, GNAT2, GNAZ, GNB1, GNB2, GNB3, GNB4, GNB5, GNG10, GNG11, GNG12, GNG13, GNG2, GNG3, GNG4, GNG5, GNG7, GNG8, GNGT1, GNGT2, GNRH1, GNRH2, GNRHR, GPC6, GPLD1, GRAP2, GRB10, GRB14, GRB2, GRB7, GRIA1, GRIA2, GRIA3, GRIA4, GRID2, GRIK1, GRIK2, GRIK3, GRIN2A, GRIN2B, GRIN2C, GRK1, GRK2, GRK3, GRK4, GRK5, GRK6, GRK7, GRM1, GRM2, GRM3, GRM4, GRM5, GRM6, GRM7, GRM8, GSK3A, GSK3B, GSN, GTF2A1, GTF2A2, GTF2B, GTF2E1, GTF2E2, GTF2F1, GTF2F2, GTF2H1, GTF2H2, GTF2H3, GTF2H4, GTF2H5, GYS1, GYS2, GZMB, H3-3A, H3-3B, H3-4, H3C1, H3C10, H3C11, H3C12, H3C2, H3C3, H3C4, H3C6, H3C7, H3C8, HACE1, HAPLN1, HAPLN2, HAPLN3, HAPLN4, HAT1, HBEGF, HCK, HDAC1, HDAC10, HDAC11, HDAC2, HDAC3, HDAC4, HDAC5, HDAC6, HDAC7, HDAC8, HDAC9, HDGF, HECW1, HECW2, HELLS, HGF, HIF1A, HIF1AN, HLA-DMA, HLA-DMB, HLA-DOA, HLA-DOB, HLA-DPA1, HLA-DQA1, HLA-DQA2, HLA-DQB1, HLA-DRA, HLA-DRB1, HLA-DRB3, HLA-DRB4, HLA-DRB5, HLTF, HMGA1, HMGN1, HNF1A, HNF1B, HNF4A, HRAS, HRH4, HRK, HSP90AA1, HSPA1A, HSPA1B, HSPB1, HSPD1, HSPG2, HTRA2, HTT, HUWE1, IFNA1, IFNA10, IFNA13, IFNA14, IFNA16, IFNA17, IFNA2, IFNA21, IFNA4, IFNA5, IFNA6, IFNA7, IFNA8, IFNAR1, IFNAR2, IFNB1, IFNG, IFNGR1, IFNGR2, IGF1, IGF1R, IGF2, IGF2R, IGFBP1, IGFBP2, IGFBP3, IGFBP4, IGFBP5, IGFBP6, IGFBP7, IHH, IKBKB, IKBKE, IKBKG, IL10, IL10RA, IL10RB, IL11, IL11RA, IL12A, IL12B, IL12RB1, IL12RB2, IL13, IL13RA1, IL13RA2, IL15, IL15RA, IL16, IL17A, IL17B, IL17C, IL17D, IL17RA, IL17RC, IL18, IL18R1, IL19, IL1A, IL1B, IL1R1, IL1R2, IL2, IL20, IL20RA, IL21, IL22, IL22RA1, IL22RA2, IL23A, IL23R, IL24, IL26, IL2RA, IL2RB, IL2RG, IL3, IL3RA, IL4, IL4R, IL5, IL5RA, IL6, IL6R, IL6ST, IL7, IL7R, IL9, IL9R, ILK, IMPG1, ING2, INS, INSR, INSRR, IRAK1, IRAK2, IRAK3, IRAK4, IRF9, IRS1, IRS2, IRS4, ITCH, ITGA1, ITGA10, ITGA11, ITGA2, ITGA2B, ITGA3, ITGA4, ITGA5, ITGA6, ITGA7, ITGA8, ITGA9, ITGAD, ITGAE, ITGAL, ITGAM, ITGAV, ITGAX, ITGB1, ITGB2, ITGB3, ITGB4, ITGB5, ITGB7, ITGB8, ITK, ITPR1, ITPR2, ITPR3, JAK1, JAK2, JAK3, JUN, JUNB, JUND, KAT2B, KCMF1, KCNK1, KCNK10, KCNK12, KCNK13, KCNK15, KCNK16, KCNK17, KCNK2, KCNK3, KCNK4, KCNK5, KCNK6, KCNK7, KCNRG, KCNT1, KCNT2, KCNU1, KCNV1, KCNV2, KCTD1, KCTD11, KCTD12, KCTD13, KCTD14, KCTD15, KCTD2, KCTD3, KCTD4, KCTD5, KCTD6, KCTD7, KCTD8, KCTD9, KDELR1, KDELR2, KDELR3, KDR, KIT, KITLG, KLF10, KNDC1, KPNA1, KRAS, KREMEN1, KREMEN2, LAMA1, LAMA2, LAMA3, LAMA4, LAMA5, LAMB1, LAMB2, LAMB3, LAMB4, LAMC1, LAMC2, LAMC3, LAMTOR3, LAT, LCK, LCP1, LCP2, LEF1, LEFTY1, LEFTY2, LFNG, LHB, LIF, LIFR, LIMK2, LIMS1, LIMS2, LIPE, LIPF, LMNA, LMNB1, LMNB2, LMTK1, LMTK2, LMTK3, LPIN1, LPL, LRP5, LRP6, LTA, LTBP1, LTBP2, LTBP3, LTBP4, LY96, MAML1, MAML2, MAML3, MAP1A, MAP1B, MAP2, MAP2K1, MAP2K2, MAP2K3, MAP2K4, MAP2K5, MAP2K6, MAP2K7, MAP3K1, MAP3K10, MAP3K11, MAP3K12, MAP3K13, MAP3K14, MAP3K2, MAP3K3, MAP3K4, MAP3K5, MAP3K6, MAP3K7, MAP3K8, MAP3K9, MAP4, MAP4K1, MAP4K2, MAP4K3, MAP4K4, MAP4K5, MAPK1, MAPK10, MAPK11, MAPK12, MAPK13, MAPK14, MAPK3, MAPK4, MAPK6, MAPK7, MAPK8, MAPK8IP1, MAPK8IP2, MAPK8IP3, MAPK9, MAPKAPK2, MAPKAPK3, MAPKAPK5, MAPT, MARCO, MAST2, MCF2L, MCL1, MCM5, MCRS1, MDK, MDM2, MED1, MEF2A, MEF2B, MEF2C, MEF2D, MEP1B, MEPE, MERTK, MET, MFNG, MITF, MKNK1, MKNK2, MLH1, MLST8, MMP1, MMP10, MMP11, MMP12, MMP13, MMP14, MMP15, MMP16, MMP17, MMP19, MMP2, MMP20, MMP21, MMP23B, MMP24, MMP25, MMP26, MMP27, MMP28, MMP3, MMP7, MMP8, MMP9, MMRN2, MPL, MRAS, MRC1, MRC2, MRGPRF, MS4A1, MSH2, MSH6, MST1R, MTOR, MUC1, MUSK, MYC, MYD88, MYH10, MYH11, MYH13, MYH14, MYH15, MYH2, MYH3, MYH4, MYH6, MYH7, MYH7B, MYH8, MYH9, MYL1, MYL11, MYL12A, MYL12B, MYL2, MYL3, MYL4, MYL5, MYL6, MYL7, MYL9, MYLK, MYO10, MYO15A, MYO18B, MYO1A, MYO1B, MYO1C, MYO1D, MYO1E, MYO1F, MYO1G, MYO3A, MYO3B, MYO5A, MYO6, MYO7A, MYO9A, MYO9B, NAA10, NACA, NAT1, NCAN, NCK1, NCK2, NCOA1, NCOA2, NCOA3, NCOA7, NCOR1, NCOR2, NCSTN, NECTIN1, NECTIN2, NECTIN3, NECTIN4, NEDD8, NET1, NFAT5, NFATC1, NFATC2, NFATC3, NFATC4, NFE2L1, NFE2L2, NFKB1, NFKB2, NFKBIA, NFKBIB, NFKBIE, NGF, NGFR, NOS3, NOTCH1, NOTCH2, NOTCH3, NOTCH4, NPC1, NPC2, NPTN, NQO2, NR0B1, NR0B2, NR2F1, NR3C1, NRAS, NRG1, NRG2, NRG4, NRIP1, NRP1, NRP2, NTF3, NTF4, NTN1, NTRK1, NTRK2, NTRK3, NUDT6, OGFR, OGN, OSM, OSMR, PAK1, PAK1IP1, PAK2, PAK3, PAK4, PAK5, PAK6, PAN2, PARP1, PARP10, PARP11, PARP14, PARP15, PARP16, PARP2, PARP3, PARP4, PARP6, PARP8, PARP9, PARVA, PARVB, PAX6, PCDHGA12, PCNA, PDCD4, PDE3B, PDGFA, PDGFB, PDGFC, PDGFD, PDGFRA, PDGFRB, PDK1, PDK2, PDK3, PDPK1, PELP1, PENK, PER1, PER2, PER3, PF4, PF4V1, PFKFB3, PFKM, PGF, PGR, PHB2, PHKA1, PHKA2, PHKB, PHKG1, PHKG2, PHLPP1, PIAS1, PIAS2, PIAS3, PIAS4, PIDD1, PIK3C2A, PIK3C2B, PIK3C2G, PIK3C3, PIK3CA, PIK3CB, PIK3CG, PIK3R1, PIK3R2, PIK3R3, PIK3R4, PIK3R5, PIK3R6, PIM1, PIM3, PIN1, PKIA, PKIB, PKIG, PLA2G10, PLA2G12A, PLA2G12B, PLA2G1B, PLA2G2A, PLA2G2D, PLA2G2E, PLA2G2F, PLA2G3, PLA2G4A, PLA2G4C, PLA2G4D, PLA2G4F, PLA2G5, PLA2G6, PLA2G7, PLCB1, PLCB2, PLCB3, PLCB4, PLCD1, PLCD3, PLCD4, PLCE1, PLCG1, PLCG2, PLCH1, PLCH2, PLCZ1, PLD1, PLD2, PLD3, PLK1, PLN, PLPP3, PLS1, PLS3, PMAIP1, PML, PMS2, PNLIP, POLA1, POLD1, POLDIP3, POLE, POLR1A, POLR1B, POLR1C, POLR1D, POLR1E, POLR2A, POLR2B, POLR2C, POLR3D, POLR3F, POLR3K, POU2F1, PPARA, PPARD, PPARG, PPARGC1A, PPBP, PPP1CB, PPP1R10, PPP1R11, PPP1R12A, PPP1R12B, PPP1R12C, PPP1R13B, PPP1R14A, PPP1R14B, PPP1R15A, PPP1R16A, PPP1R1A, PPP1R1B, PPP1R2, PPP1R3A, PPP1R3B, PPP1R3C, PPP1R3D, PPP1R3F, PPP1R7, PPP1R8, PPP1R9A, PPP1R9B, PPP2CA, PPP2CB, PPP2R1A, PPP2R1B, PPP2R2A, PPP2R2C, PPP2R3A, PPP2R3B, PPP2R5A, PPP2R5B, PPP2R5C, PPP2R5D, PPP2R5E, PPP3CA, PPP3CB, PPP3CC, PPP3R1, PPP3R2, PREX1, PRF1, PRG2, PRG4, PRKAA1, PRKAA2, PRKAB1, PRKAB2, PRKACA, PRKACB, PRKACG, PRKAG1, PRKAG2, PRKAG3, PRKAR1A, PRKAR1B, PRKAR2A, PRKAR2B, PRKCA, PRKCB, PRKCD, PRKCE, PRKCG, PRKCH, PRKCI, PRKCQ, PRKCZ, PRKD1, PRKD3, PRKDC, PRL, PRLR, PROK1, PRPS1, PSEN1, PSEN2, PSENEN, PSIP1, PSMA1, PSMA2, PSMA3, PSMA4, PSMA5, PSMA6, PSMA7, PSMA8, PSMB1, PSMB10, PSMB2, PSMB3, PSMB4, PSMB5, PSMB6, PSMB7, PSMB8, PSMB9, PSMC1, PSMC2, PSMC3, PSMC4, PSMC5, PSMC6, PSMD1, PSMD2, PSMD3, PSMD4, PSMD5, PSMD6, PSMD7, PTCH1, PTCH2, PTEN, PTGES3, PTGS1, PTGS2, PTK2, PTK2B, PTK6, PTK7, PTN, PTPA, PTPN1, PTPN11, PTPN2, PTPN3, PTPN6, PTPRA, PTPRB, PTPRC, PXN, PYGB, PYGL, PYGM, PYGO1, PYGO2, RAB5A, RAC1, RAC2, RAC3, RACK1, RAD51, RAD51B, RAD51C, RAD51D, RAF1, RALA, RALB, RALBP1, RALGDS, RAN, RAP1A, RAP1B, RAP2A, RAPGEF1, RAPGEF3, RAPGEF4, RASA1, RASA2, RASA3, RASGEF1A, RASGEF1B, RASGEF1C, RASGRF1, RASGRF2, RASGRP1, RASGRP2, RASGRP3, RASGRP4, RB1, RB1CC1, RBPJ, RBX1, REL, RELA, RELB, RET, RFC2, RFC3, RFC4, RFC5, RFNG, RGS1, RGS10, RGS11, RGS12, RGS13, RGS14, RGS16, RGS17, RGS18, RGS19, RGS2, RGS20, RGS21, RGS22, RGS3, RGS4, RGS5, RGS6, RGS7, RGS8, RGS9, RHEB, RHOA, RHOB, RHOC, RHOD, RHOG, RHOH, RICTOR, RIN1, RIOK2, RIPK1, RIPK2, RND2, RND3, RNF8, ROCK1, ROCK2, ROR1, ROS1, RPA2, RPA3, RPF1, RPL3, RPS6, RPS6KA1, RPS6KA2, RPS6KA3, RPS6KA4, RPS6KA5, RPS6KA6, RPS6KB1, RPS6KB2, RPS6KC1, RPTOR, RRAGA, RRAGB, RRAGC, RRAGD, RRAS, RRAS2, RRM1, RRM2, RSU1, RXRA, RXRB, RXRG, RYK, RYR1, RYR2, RYR3, SAG, SAR1A, SAR1B, SCN10A, SCN11A, SCN1A, SCN1B, SCN2A, SCN3A, SCN3B, SCN4A, SCN5A, SCN7A, SCN9A, SCNN1A, SCNN1B, SCNN1D, SCNN1G, SEMA4G, SEMA5A, SESN1, SESN2, SFN, SGK1, SH2B1, SH2B2, SH2D2A, SH3RF1, SHC1, SHC2, SHC3, SIN3A, SIRPA, SIRT2, SKI, SKIL, SLC22A2, SLC22A6, SLC2A4, SLC3A2, SLC7A5, SLCO1A2, SLCO1B1, SLCO1B3, SMAD1, SMAD2, SMAD3, SMAD4, SMAD5, SMAD6, SMAD9, SMARCA1, SMARCA2, SMARCA4, SMARCA5, SMARCAD1, SMARCAL1, SMARCB1, SMARCC1, SMARCC2, SMARCD1, SMARCD2, SMARCD3, SMARCE1, SMC3, SMO, SMPD1, SMPD2, SMPD3, SMURF1, SMURF2, SNAI1, SNAI2, SNW1, SOCS1, SOCS2, SOCS3, SOCS4, SOCS5, SOS1, SOS2, SP1, SPIRE1, SPIRE2, SPOCK1, SPOCK2, SPOCK3, SPON1, SPON2, SPP1, SRA1, SRC, SREBF1, SREBF2, SRF, STAM, STAT1, STAT2, STAT3, STAT4, STAT5A, STAT5B, STAT6, STK11, STK36, STMN4, STUB1, SUB1, SUFU, SULT2A1, SUMO1, SYK, TAB1, TAB2, TAF1, TAF10, TAF11, TAF13, TAF15, TAF1L, TAF2, TAF4, TAF5, TAF5L, TAF6, TAF6L, TAF7, TAF7L, TAF9, TAF9B, TAOK2, TAT, TBC1D4, TBK1, TBP, TCF12, TCF15, TCF19, TCF20, TCF21, TCF23, TCF3, TCF4, TCF7, TCF7L1, TCF7L2, TCL1A, TCL1B, TCP1, TEAD1, TEC, TEK, TESK1, TFAM, TFPI, TGFA, TGFB1, TGFB1I1, TGFB2, TGFB3, TGFBR1, TGFBR2, TGFBR3, THEM4, THPO, TIA1, TIAM1, TIE1, TIMP1, TIMP2, TIMP3, TIMP4, TIRAP, TLE1, TLE2, TLE3, TLN1, TLN2, TLR1, TLR10, TLR2, TLR4, TLR5, TLR6, TLR7, TLR8, TLR9, TMSB4X, TMSB4Y, TMX1, TNC, TNF, TNFAIP3, TNFAIP6, TNFRSF10A, TNFRSF10B, TNFRSF10C, TNFRSF10D, TNFRSF11A, TNFRSF12A, TNFRSF13B, TNFRSF13C, TNFRSF14, TNFRSF17, TNFRSF18, TNFRSF1A, TNFRSF1B, TNFRSF21, TNFRSF25, TNFRSF4, TNFRSF8, TNFRSF9, TNFSF10, TNFSF11, TNFSF12, TNFSF13B, TNFSF14, TNFSF18, TNFSF4, TNFSF9, TNK2, TNKS2, TNNI1, TNNI2, TNNI3, TOP1, TOP1MT, TOP2A, TOP2B, TP53, TP53AIP1, TP53BP2, TRADD, TRAF1, TRAF2, TRAF3, TRAF3IP2, TRAF5, TRAF6, TRAF7, TSC1, TSC2, TUBA1B, TUBA1C, TUBA3C, TUBA3D, TUBA3E, TUBA4A, TUBA4B, TUBA8, TUBAL3, TUBB, TUBB1, TUBB2A, TUBB2B, TUBB3, TUBB4A, TUBB4B, TUBB6, TUBB8, TUBD1, TUBE1, TUBG1, TUBG2, TUBGCP2, TUBGCP3, TUBGCP5, TUBGCP6, TXLNA, TYK2, TYMP, TYMS, TYRO3, UBA1, UBA3, UBA5, UBB, UBC, UBD, UBE2A, UBE2B, UBE2C, UBE2D1, UBE2D2, UBE2D3, UBE2D4, UBE2E1, UBE2E2, UBE2E3, UBE2F, UBE2G1, UBE2H, UBE2I, UBE2J1, UBE2J2, UBE2L3, UBE2L6, UBE2M, UBE2Q1, UBE2R2, UBE2T, UBE2V1, UBE2V2, UBE3A, UBE3B, UBE3C, UBR1, UBR2, UBR5, UBTF, UCN, UGT1A1, ULK1, ULK2, USP1, USP10, USP11, USP12, USP13, USP14, USP15, USP16, USP18, USP19, USP20, USP21, USP25, USP26, USP28, USP29, USP3, USP30, USP31, USP32, USP33, USP34, USP35, USP36, USP37, USP38, USP39, USP4, USP40, USP42, USP43, USP44, USP45, USP46, USP47, USP48, USP49, USP5, USP50, USP51, USP53, USP54, USP6, USP6NL, USP7, USP8, USP9X, USP9Y, UTS2, VAV1, VAV2, VAV3, VCAN, VDAC1, VDAC2, VDAC3, VEGFA, VEGFB, VEGFC, VEGFD, WAS, WIF1, WNK1, WNT1, WNT10A, WNT10B, WNT11, WNT16, WNT2, WNT2B, WNT3, WNT3A, WNT4, WNT5A, WNT5B, WNT6, WNT7A, WNT7B, WNT8A, WNT8B, WNT9A, WNT9B, WWP1, WWP2, XCL1, XCL2, XCR1, XIAP, YAP1, YES1, YWHAB, YWHAE, YWHAG, YWHAH, YWHAQ, YWHAZ, YY1, ZAP70, ZEB1, ZFP36, ZNF354A
Column: Table_1.xlsx-CNR-SYMBOL
Caption: probes corresponding to 2016 human genes involved in 334 intracellular signaling pathways (Supplementary Table **S1**)  Click here for additional data file

Paper: PMC6308165
